Paper: PMC8373501
Source: Rummagene, which extracts columns of genes from supplementary tables. Genes are given as human symbols even where the study used another organism, and not in the table's order.

Column: CJIDMM2021-9965850.nxml--Variable
Caption: association was confirmed only for IL-10, sIL-2rα, and IL-18 in the age-adjusted multivariate analysis (**Table 4**)  IL-6, IL-10, sIL-2rα (sCD25),IL1β, IL-1Ra, and IL-18 cutoff values and ORs (95% CI) for the risk of developing critical COVID-19 in the age-adjusted univariate and multivariate analysesIL-6IL-10sIL-2rα (sCD25)IL1βIL-1RaIL-18
Genes (5): IL1A, IL6, IL6R, IL18, IL10
